Source: Rummagene, which extracts columns of genes from supplementary tables. Genes are given as human symbols even where the study used another organism, and not in the table's order.

Genes (12): CCL2, CCL3, CCL4, CCL5, CXCL1, CXCL10, CXCL2, CXCL9, ICAM1, IL6, TIMP1, TNF
Column: 42003_2021_1925_MOESM3_ESM.xlsx-Figure_8-Unnamed_6
Caption: Supplementary Data 1

Paper: PMC7997930
